Paper: PMC3366478
Source: Rummagene, which extracts columns of genes from supplementary tables. Genes are given as human symbols even where the study used another organism, and not in the table's order.

Column: jcav03p0231.nxml--Marker
Caption: Table **1**  Summary of putative CRC Stem Cell MarkersITGB1CD44ALCAMEPCAMALDH1A1ALDH1B1
Genes (5): ALCAM, ALDH1A1, ALDH1B1, CD44, ITGB1

Column: jcav03p0231.nxml--Gene
Caption: Table **1**  Summary of putative CRC Stem Cell MarkersITGB1CD44ALCAMEPCAMALDH1A1ALDH1B1
Genes (6): ALCAM, ALDH1A1, ALDH1B1, CD44, EPCAM, ITGB1
